Paper: PMC3566005 (part 2 of 2)
Gene lists read by software from the paper's tables and supplementary files (Rummagene). Names were converted to human gene symbols, whatever the organism studied; row order is not kept.

Column: pone.0055596.s002.xls-DEI_list-DOWN_regulated_in_cancer
Caption: is described in the File S8, and the list of DEGs is provided in **File S2**  List of differentially expressed genes and isoforms (DEGs and DEIs). (XLS)  Click here for additional data file
Genes (768): A2M, ABCA3, ABCA8, ABCA9, ABCB1, ABCG2, ABHD6, ABI3BP, ABLIM3, ACADL, ACE, ACKR1, ACKR3, ACP5, ACTG2, ACTN2, ACVRL1, ADAM33, ADAMTS1, ADAMTS15, ADAMTS4, ADAMTS8, ADAMTS9, ADAMTSL3, ADAMTSL4, ADARB1, ADGRD1, ADGRE1, ADGRE3, ADGRG3, ADGRL2, ADGRL3, ADH1B, ADIRF, ADM5, ADRA1B, ADRA2C, ADRB1, ADRB2, AFAP1L1, AGER, AKAP12, ALDH3B1, ALKAL2, ALOX15, AMT, ANGPT1, ANGPTL1, ANKRD1, ANKRD29, ANKRD33B, ANO2, ANOS1, ANXA3, ANXA8L1, AOC3, AOX1, APLN, APOBEC3A, AQP1, AQP4, AQP9, ARAP3, ARC, AREG, ARHGAP29, ARHGAP31, ARHGAP6, ARHGEF10, ARHGEF26, ARHGEF4, ARID5A, ARRB1, ARRDC2, ART4, ATOH8, ATP1A2, ATP1B2, ATP2A2, ATP2B4, AVPI1, B3GALNT1, BAALC, BCHE, BCL6B, BDKRB1, BEST1, BEX1, BMP2, BMP5, BMP6, BMPER, BTNL9, C11orf96, C14orf132, C19orf38, C1QTNF2, C1QTNF7, C1orf115, C2CD4B, C5AR1, C7, CA4, CAB39L, CACNA1D, CACNA2D2, CALB2, CALCRL, CAMK2N1, CAMP, CAPZB, CASKIN2, CAV1, CAV2, CAVIN1, CAVIN2, CCBE1, CCDC85A, CCL2, CCL21, CCL23, CCL4, CCM2L, CCN1, CCN5, CD247, CD300C, CD300E, CD300LG, CD34, CD36, CD52, CD93, CDC42EP2, CDH23, CDH5, CDO1, CEACAM3, CEBPD, CES1, CETP, CFD, CGNL1, CH25H, CHI3L2, CHN1, CHRDL1, CHRM1, CIMAP1C, CLDN18, CLDN5, CLEC14A, CLEC1A, CLEC3B, CLEC4E, CLIC3, CLIC5, CLK1, CLU, CNN1, CNTN6, COL6A6, COLEC10, COLGALT2, COX4I2, COX7A1, CPB2, CREM, CRIM1, CRISPLD2, CRTAC1, CRYAB, CSF3, CSPG4, CSRNP1, CST7, CTNNAL1, CTSW, CX3CL1, CX3CR1, CXCL2, CXCL3, CXCR1, CXCR2, CYBRD1, CYP4B1, CYS1, CYYR1, DACH1, DAPK2, DCHS1, DENND2A, DEPP1, DES, DIPK2B, DISP1, DIXDC1, DKK2, DLC1, DLL1, DLL4, DNASE1L3, DOCK6, DPEP2, DPT, DUOXA1, DUOXA2, DUSP1, DUSP2, DUSP6, ECE1, ECRG4, ECSCR, EDNRB, EFCC1, EFEMP1, EFR3B, EGFL7, EGR1, EGR2, EGR3, ELAPOR2, EMCN, EML1, EMP1, EMP2, ENG, ENHO, EPAS1, EPB41L2, EPHB6, ERG, ESAM, EXOC3L1, EXOC6, F10, F2RL3, FABP4, FAM107A, FAM110D, FAM162B, FAM167A, FAM167B, FAM43A, FBLN1, FBLN5, FBN3, FBP1, FCGR3B, FCN1, FCN3, FCRL6, FEZ1, FFAR2, FGD5, FGF18, FGF2, FGFBP2, FGFR2, FGFR3, FGFR4, FGR, FHL1, FHL5, FIBIN, FLI1, FLT4, FMO2, FOLR3, FOS, FOSB, FOSL1, FOXF1, FOXF2, FPR1, FPR2, FRAS1, FRMD3, FSTL3, FUT1, FXYD1, FYN, FZD4, G0S2, GADD45B, GALNT18, GAS6, GAS7, GATA2, GATA6, GBP4, GCOM1, GDF10, GEM, GFOD1, GIMAP1, GIMAP5, GIMAP6, GIMAP7, GIMAP8, GIPC2, GIPC3, GJA4, GJC2, GKN2, GLIPR2, GLT1D1, GLUL, GNG11, GNLY, GPA33, GPD1, GPIHBP1, GPM6A, GPM6B, GPR146, GPR153, GPR4, GPRC5D, GPRIN2, GPSM1, GPX3, GRIA1, GRK5, GSTM5, GYPC, GZMB, GZMH, GZMM, HACD1, HAS1, HAS2, HBA1, HBA2, HBB, HBEGF, HBG2, HCAR2, HCAR3, HECW2, HEG1, HEYL, HHIP, HIC1, HIGD1B, HK3, HLX, HMGCS2, HOXA4, HOXA5, HPCAL1, HSPA12B, HSPB2, HSPB6, HSPB7, HSPB8, HYAL1, HYAL2, ICAM4, ID1, ID2, ID3, ID4, IER2, IGFBP6, IGSF10, IL18R1, IL18RAP, IL1B, IL32, IL33R, IL3RA, IL6, INKA1, INKA2, INMT, INSIG1, IQCN, ITGA8, ITGB4, ITLN1, ITLN2, ITM2A, ITPRIP, JAM2, JCAD, JPH1, JUNB, JUND, KANK2, KANK3, KAZN, KCNJ8, KCNK3, KCNMB4, KDM6B, KHDRBS2, KIF17, KIF26A, KL, KLF13, KLF15, KLF2, KLF4, KLF6, KLF9, KLRF1, KRT4, LAMC3, LAMP3, LCN6, LDB2, LGALSL, LGI3, LGI4, LHFPL6, LILRA1, LILRA2, LILRB2, LIMS1, LIMS2, LIN7A, LMCD1, LMTK1, LPL, LRP4, LRRC32, LRRC4B, LRRFIP1, LTBP4, LYVE1, MAFF, MAL, MAMDC2, MAP3K8, MAPK4, MARCO, MARK3, MCAM, MCEMP1, MCF2L, MCL1, MCOLN3, MDGA1, MEDAG, MEIS1, MFAP4, MFNG, MME, MMP19, MMP25, MMP28, MMRN1, MMRN2, MS4A15, MT1A, MT1M, MT1X, MT2A, MVB12B, MYADM, MYC, MYCT1, MYH10, MYH14, MYL9, MYO1C, MYOC, MYRF, NCKAP5, NDRG4, NDST1, NECAB1, NEO1, NES, NFASC, NFATC1, NFIL3, NFKBIA, NKD1, NKD2, NKG7, NMUR1, NOS3, NOTCH1, NOTCH4, NOTUM, NOVA2, NPNT, NPR1, NPR3, NR4A1, NR4A2, NR4A3, NRARP, NRN1, NTM, NXF3, NXPH3, OASL, OBSCN, ODAM, OLFML1, OLFML2A, OSCAR, OSR1, OTUD1, P2RY1, P3H2, PADI4, PALD1, PALM, PALM2AKAP2, PAPSS2, PCDH12, PCDH17, PCDHA12, PCDHGB7, PCDHGC3, PCOLCE2, PCSK9, PDE2A, PDE4D, PDGFB, PDK4, PDLIM2, PDZD2, PDZD4, PEAR1, PEBP4, PECAM1, PER1, PGM5, PHACTR1, PHLDB2, PID1, PKDCC, PKIG, PKN3, PKNOX2, PLA2G1B, PLA2G4F, PLA2G5, PLAC9, PLEKHA1, PLEKHH2, PLLP, PLPP3, PMP22, PNMT, PODXL, PPARG, PPARGC1A, PPBP, PPM1F, PPP1R14A, PPP1R15A, PPP1R16B, PPP6C, PRAM1, PREX1, PREX2, PRF1, PRG4, PRKCE, PRKG2, PRX, PTGDS, PTGER2, PTGER4, PTGIR, PTN, PTPN21, PTPRB, PTPRM, PXDC1, QKI, QRICH2, RAB40A, RADIL, RAMP2, RAMP3, RAPGEF4, RASIP1, RASL12, RBP4, RCAN1, RECK, REM1, RFLNB, RGCC, RGS2, RGS9, RHOB, RHOJ, RND1, RNF122, ROBO2, ROBO4, RRAS, RSPO1, RSPO2, RTKN2, RXFP1, RXRG, S100A12, S100A3, S100A4, S100A8, S1PR1, S1PR4, SAMD5, SASH1, SBSPON, SCARA5, SCN4B, SCN7A, SCUBE1, SEC14L6, SELE, SELP, SEMA3B, SEMA3G, SEMA5A, SEMA6A, SERPINA1, SERPING1, SERTAD1, SERTM1, SFTPA1, SFTPA2, SFTPC, SFTPD, SGCA, SGCE, SGCG, SGK1, SH2D1B, SH2D3C, SH3BP2, SH3BP5, SHANK3, SHISA3, SHROOM4, SIGIRR, SIK1, SIRPB1, SLC11A1, SLC19A3, SLC1A1, SLC25A25, SLC2A3, SLC2A6, SLC39A8, SLC5A4, SLC6A4, SLCO2A1, SLIT2, SLIT3, SMAD6, SMARCC2, SNAI1, SNX22, SOCS2, SOCS3, SORBS1, SOSTDC1, SOX17, SOX18, SOX7, SPARCL1, SPN, SPOCK2, SPTAN1, SPTBN1, SSTR1, ST6GALNAC2, ST6GALNAC3, ST6GALNAC5, ST8SIA6, STAC, STARD13, STARD8, STARD9, STC2, STX11, STXBP6, SULT1C4, SVEP1, SYNE1, SYNE3, SYNM, SYT15, TACC1, TAL1, TAMALIN, TBX2, TBX21, TBX3, TBX4, TBX5, TBXA2R, TCEAL2, TCF21, TEAD4, TEF, TEK, TENT5B, TGFBR2, TGM1, THBD, THSD1, TIE1, TIMP3, TINAGL1, TINCR, TIPE1, TIPE3, TJP2, TMEM100, TMEM139, TMEM150B, TMEM204, TMEM74B, TMEM88, TMSB15A, TNF, TNFAIP3, TNFRSF10D, TNNC1, TNS1, TNS2, TNXB, TOX2, TPM3, TPPP, TRPV2, TSPAN18, TSPAN7, TTLL7, TUBB1, TUBB6, TWIST2, UACA, UNC13D, UPK3B, USHBP1, VAMP5, VEGFD, VIPR1, VLDLR, VSIR, VSTM4, VTN, VWF, WARS1, WFDC1, WIF1, WNT11, WNT3A, WNT9A, WWC2, YPEL4, ZBED2, ZBTB16, ZDHHC14, ZFP36, ZNF366

Column: pone.0055596.s002.xls-DEI_reads_edgeR_FVKM_2fold-Gene_Symbol
Caption: is described in the File S8, and the list of DEGs is provided in **File S2**  List of differentially expressed genes and isoforms (DEGs and DEIs). (XLS)  Click here for additional data file
Genes (1180): A2M, ABCA3, ABCA8, ABCA9, ABCB1, ABCC3, ABCG2, ABHD6, ABI3BP, ABLIM3, ACADL, ACE, ACHE, ACKR1, ACKR3, ACP5, ACSM3, ACTG2, ACTN2, ACVRL1, ACY3, ADAM15, ADAM28, ADAM33, ADAMTS1, ADAMTS15, ADAMTS4, ADAMTS8, ADAMTS9, ADAMTSL3, ADAMTSL4, ADARB1, ADGRD1, ADGRE1, ADGRE3, ADGRF1, ADGRG3, ADGRL2, ADGRL3, ADH1B, ADIRF, ADM5, ADRA1B, ADRA2C, ADRB1, ADRB2, AFAP1L1, AGER, AGR2, AHNAK2, AKAP12, ALDH1L1, ALDH3B1, ALDOA, ALKAL2, ALOX15, AMBP, AMT, ANGPT1, ANGPTL1, ANKRD1, ANKRD22, ANKRD29, ANKRD33B, ANLN, ANO2, ANOS1, ANXA3, ANXA8L1, AOC3, AOX1, APLN, APOBEC3A, AQP1, AQP4, AQP9, ARAP3, ARC, AREG, ARHGAP29, ARHGAP31, ARHGAP40, ARHGAP6, ARHGEF10, ARHGEF26, ARHGEF38, ARHGEF4, ARID5A, ARRB1, ARRDC2, ARSL, ART4, ATOH8, ATP10B, ATP1A2, ATP1B1, ATP1B2, ATP2A2, ATP2B4, AVPI1, B3GALNT1, B3GNT3, B4GALNT3, BAALC, BACE2, BARX2, BCAS1, BCHE, BCL2L15, BCL6B, BDKRB1, BEST1, BEX1, BMP2, BMP5, BMP6, BMPER, BNIP5, BTNL9, BUB1, BUB1B, C11orf96, C14orf132, C19orf38, C1QTNF2, C1QTNF7, C1orf115, C2CD4A, C2CD4B, C2orf15, C5AR1, C6orf141, C7, CA4, CA9, CAB39L, CACNA1D, CACNA2D2, CALB2, CALCRL, CAMK2N1, CAMP, CAPN13, CAPN8, CAPNS2, CAPZB, CASKIN2, CATSPERB, CAV1, CAV2, CAVIN1, CAVIN2, CBLC, CCBE1, CCDC160, CCDC85A, CCL2, CCL21, CCL23, CCL4, CCM2L, CCN1, CCN5, CCNB1, CCNB2, CCNO, CD180, CD19, CD1A, CD207, CD24, CD247, CD300C, CD300E, CD300LG, CD34, CD36, CD52, CD79A, CD93, CDC20, CDC42EP2, CDC6, CDCA3, CDCA5, CDCA7, CDCA8, CDH1, CDH23, CDH3, CDH5, CDK1, CDKN3, CDO1, CEACAM1, CEACAM3, CEACAM5, CEACAM6, CEBPD, CENPF, CES1, CETP, CFAP251, CFB, CFD, CGNL1, CH25H, CHI3L2, CHN1, CHRDL1, CHRDL2, CHRM1, CHRNB1, CHST6, CILP, CILP2, CIMAP1C, CLDN18, CLDN3, CLDN5, CLDN9, CLEC14A, CLEC1A, CLEC3B, CLEC4E, CLIC3, CLIC5, CLIC6, CLK1, CLU, CNN1, CNTN6, COL10A1, COL11A1, COL17A1, COL1A1, COL3A1, COL6A6, COL9A2, COLEC10, COLGALT2, COMP, COX4I2, COX7A1, CP, CPB2, CR2, CRABP2, CREM, CRIM1, CRISPLD2, CRLF1, CRTAC1, CRYAB, CSF3, CSPG4, CSRNP1, CST1, CST2, CST7, CTHRC1, CTNNAL1, CTSW, CX3CL1, CX3CR1, CXCL13, CXCL14, CXCL17, CXCL2, CXCL3, CXCR1, CXCR2, CYBRD1, CYP24A1, CYP4B1, CYS1, CYYR1, DACH1, DAPK2, DCHS1, DENND2A, DEPP1, DEPTOR, DERL3, DES, DIPK2B, DISP1, DIXDC1, DKK2, DLC1, DLL1, DLL4, DNAJC12, DNAJC22, DNASE1L3, DOCK6, DOK5, DPEP2, DPP4, DPT, DSP, DST, DUOXA1, DUOXA2, DUSP1, DUSP2, DUSP6, ECE1, ECRG4, ECSCR, ECT2, EDNRB, EEF1A2, EFCC1, EFEMP1, EFHC2, EFNA3, EFNA4, EFR3B, EGFL7, EGLN3, EGR1, EGR2, EGR3, EIF3C, ELAPOR2, EMCN, EML1, EMP1, EMP2, ENAH, ENC1, ENG, ENHO, ENPP3, ENPP5, EPAS1, EPB41L2, EPCAM, EPHA10, EPHB6, ERG, ERICH5, ERN2, ERO1A, ERV3-1, ESAM, ESPN, ETV4, EXOC3L1, EXOC6, F10, F2RL1, F2RL3, FA2H, FABP4, FAM107A, FAM110D, FAM162B, FAM167A, FAM167B, FAM43A, FAP, FBLN1, FBLN5, FBN3, FBP1, FBXO16, FBXO32, FCGBP, FCGR3B, FCN1, FCN3, FCRL2, FCRL5, FCRL6, FDCSP, FERMT1, FEZ1, FFAR2, FGD5, FGF11, FGF18, FGF2, FGFBP2, FGFR2, FGFR3, FGFR4, FGR, FHL1, FHL2, FHL5, FIBIN, FLI1, FLT4, FMO2, FOLR3, FOS, FOSB, FOSL1, FOXA3, FOXF1, FOXF2, FPR1, FPR2, FRAS1, FRK, FRMD3, FSTL3, FUT1, FUT2, FUT8, FXYD1, FYN, FZD4, G0S2, GADD45B, GALNT14, GALNT18, GALNT6, GALNT7, GAS6, GAS7, GATA2, GATA6, GBP4, GCNT3, GCOM1, GDF10, GEM, GFOD1, GFRA3, GIMAP1, GIMAP5, GIMAP6, GIMAP7, GIMAP8, GINS2, GIPC2, GIPC3, GJA4, GJB1, GJB2, GJC2, GKN2, GLB1L2, GLB1L3, GLIPR2, GLT1D1, GLUL, GMDS, GNG11, GNLY, GOLGA7B, GOLM1, GPA33, GPD1, GPIHBP1, GPM6A, GPM6B, GPR146, GPR153, GPR160, GPR4, GPR87, GPRC5D, GPRIN2, GPSM1, GPT2, GPX3, GREM1, GRHL1, GRHL2, GRIA1, GRK5, GSDMB, GSDMC, GSTM5, GYPC, GZMB, GZMH, GZMM, H2AC8, H2BC5, HABP2, HACD1, HAS1, HAS2, HBA1, HBA2, HBB, HBEGF, HBG2, HCAR1, HCAR2, HCAR3, HECW2, HEG1, HELLS, HEYL, HHIP, HHLA2, HIC1, HIGD1B, HK3, HKDC1, HLX, HMGB3, HMGCS2, HOOK1, HOXA4, HOXA5, HOXB2, HOXB7, HOXB9, HOXC10, HOXC11, HOXD1, HPCAL1, HS3ST1, HS6ST2, HSPA12B, HSPB2, HSPB6, HSPB7, HSPB8, HYAL1, HYAL2, ICAM4, ID1, ID2, ID3, ID4, IER2, IGF2BP3, IGFBP2, IGFBP6, IGLL5, IGSF10, IGSF9, IL13RA2, IL18R1, IL18RAP, IL1B, IL32, IL33R, IL3RA, IL6, INAVA, INKA1, INKA2, INMT, INSIG1, IQCN, IQGAP3, ISLR, ITGA11, ITGA8, ITGB2, ITGB4, ITLN1, ITLN2, ITM2A, ITPRIP, JAM2, JCAD, JPH1, JUNB, JUND, KANK2, KANK3, KAZN, KCNJ8, KCNK3, KCNK5, KCNMB3, KCNMB4, KCNN4, KDELR3, KDM6B, KHDRBS2, KIF11, KIF17, KIF20A, KIF26A, KIF26B, KIF2C, KIF4A, KL, KLF13, KLF15, KLF2, KLF4, KLF6, KLF9, KLHDC7A, KLRF1, KNTC1, KRT15, KRT16, KRT4, KRT80, LAD1, LAMB3, LAMC3, LAMP3, LAMP5, LAPTM4B, LCN6, LDAF1, LDB2, LGALSL, LGI2, LGI3, LGI4, LGR4, LGSN, LHFPL6, LILRA1, LILRA2, LILRB2, LIMS1, LIMS2, LIN7A, LMCD1, LMTK1, LPL, LRP4, LRRC31, LRRC32, LRRC4B, LRRFIP1, LSR, LTBP4, LY6D, LY6K, LYVE1, MACC1, MAD2L1, MAFF, MAGED2, MAL, MAL2, MAMDC2, MANEAL, MAP1LC3A, MAP3K8, MAP7D2, MAPK4, MARCO, MARK3, MCAM, MCEMP1, MCF2L, MCL1, MCOLN3, MDGA1, MDK, MEDAG, MEIS1, MELK, MESP1, MEX3A, MFAP4, MFNG, MFSD6L, MIA, MME, MMP1, MMP10, MMP11, MMP19, MMP25, MMP28, MMP7, MMRN1, MMRN2, MND1, MPZL2, MROH6, MS4A15, MSI2, MT1A, MT1M, MT1X, MT2A, MUC1, MUC20, MUC21, MVB12B, MX2, MYADM, MYBL2, MYBPH, MYC, MYCT1, MYEOV, MYH10, MYH14, MYL9, MYO1C, MYOC, MYOF, MYRF, MZB1, NAALADL2, NASP, NCAPG, NCCRP1, NCKAP5, NDC80, NDRG4, NDST1, NECAB1, NECTIN1, NECTIN4, NEK2, NEO1, NES, NFASC, NFATC1, NFIL3, NFKBIA, NHS, NKD1, NKD2, NKG7, NLN, NMUR1, NOS3, NOTCH1, NOTCH4, NOTUM, NOVA2, NPNT, NPR1, NPR3, NQO1, NR4A1, NR4A2, NR4A3, NRARP, NRN1, NT5E, NTM, NXF3, NXPH3, OASL, OBSCN, OCIAD2, ODAM, OLFML1, OLFML2A, OSCAR, OSR1, OTUD1, P2RY1, P2RY6, P3H2, P4HA3, PADI4, PAFAH1B3, PALD1, PALM, PALM2AKAP2, PAPSS2, PCDH12, PCDH17, PCDH7, PCDHA12, PCDHGB7, PCDHGC3, PCLAF, PCOLCE2, PCP4L1, PCSK1N, PCSK9, PDE2A, PDE4D, PDGFB, PDGFC, PDIA4, PDK1, PDK4, PDLIM2, PDXDC1, PDZD2, PDZD4, PEAR1, PEBP4, PECAM1, PER1, PGM2L1, PGM5, PHACTR1, PHLDB2, PID1, PIGR, PITX1, PKDCC, PKIG, PKN3, PKNOX2, PLA2G1B, PLA2G4E, PLA2G4F, PLA2G5, PLAC9, PLAT, PLAU, PLEK2, PLEKHA1, PLEKHG7, PLEKHH2, PLEKHN1, PLEKHS1, PLK1, PLLP, PLOD2, PLPP2, PLPP3, PMP22, PNMA8A, PNMT, PNOC, PODNL1, PODXL, PODXL2, POF1B, POU2AF1, PPARG, PPARGC1A, PPBP, PPM1F, PPP1R14A, PPP1R14D, PPP1R15A, PPP1R16B, PPP1R1B, PPP6C, PRAM1, PRDX4, PREX1, PREX2, PRF1, PRG4, PRKCE, PRKG2, PROM2, PRSS22, PRX, PSAT1, PSD3, PTGDS, PTGER2, PTGER4, PTGIR, PTK6, PTN, PTPN21, PTPRB, PTPRH, PTPRM, PXDC1, PYCR1, QKI, QPRT, QRICH2, RAB19, RAB26, RAB27B, RAB40A, RADIL, RALGPS2, RAMP1, RAMP2, RAMP3, RAPGEF4, RASIP1, RASL12, RBP4, RCAN1, RECK, RECQL4, REEP6, REM1, RET, RFLNB, RGCC, RGS17, RGS2, RGS9, RHBDL1, RHBDL2, RHOB, RHOJ, RHOV, RHPN1, RMI2, RND1, RNF122, RNF43, ROBO2, ROBO4, RRAS, RSPO1, RSPO2, RTKN2, RXFP1, RXRG, S100A12, S100A2, S100A3, S100A4, S100A8, S100P, S1PR1, S1PR4, SACK1A, SAMD5, SASH1, SBK1, SBSPON, SCARA5, SCIN, SCN4B, SCN7A, SCUBE1, SCUBE3, SEC14L6, SELE, SELP, SEMA3B, SEMA3G, SEMA5A, SEMA6A, SERINC2, SERPINA1, SERPIND1, SERPING1, SERTAD1, SERTM1, SEZ6L2, SFRP2, SFTPA1, SFTPA2, SFTPC, SFTPD, SGCA, SGCE, SGCG, SGK1, SGK2, SGPP2, SH2D1B, SH2D3C, SH3BP2, SH3BP5, SHANK3, SHISA3, SHROOM4, SIGIRR, SIK1, SIRPB1, SIX1, SIX4, SLC11A1, SLC11A2, SLC17A9, SLC19A3, SLC1A1, SLC25A10, SLC25A25, SLC27A2, SLC2A1, SLC2A3, SLC2A6, SLC39A11, SLC39A8, SLC41A2, SLC50A1, SLC5A3, SLC5A4, SLC60A1, SLC6A3, SLC6A4, SLC9A7, SLCO2A1, SLFN13, SLIT2, SLIT3, SMAD6, SMARCC2, SMPDL3B, SNAI1, SNX22, SOCS2, SOCS3, SORBS1, SOSTDC1, SOWAHB, SOX17, SOX18, SOX2, SOX4, SOX7, SPACA4, SPAG4, SPARCL1, SPDEF, SPINK1, SPINT2, SPN, SPOCK2, SPP1, SPTAN1, SPTB, SPTBN1, SPTBN2, SRD5A3, SRI, SRPX2, SSTR1, ST14, ST6GALNAC1, ST6GALNAC2, ST6GALNAC3, ST6GALNAC5, ST8SIA6, STAC, STARD13, STARD8, STARD9, STC2, STEAP1, STK32A, STK39, STX11, STX1A, STXBP6, STYK1, SULF1, SULT1C2, SULT1C4, SVEP1, SYNE1, SYNE3, SYNM, SYT15, SYT7, SYTL2, TACC1, TAL1, TAMALIN, TBX15, TBX2, TBX21, TBX3, TBX4, TBX5, TBX6, TBXA2R, TCEAL2, TCF21, TEAD4, TEF, TEK, TENM4, TENT5B, TEX9, TFAP2C, TFF1, TGFBR2, TGM1, THBD, THBS2, THNSL1, THSD1, TIE1, TIMP3, TINAGL1, TINCR, TIPE1, TIPE3, TJP2, TK1, TLE6, TMEM100, TMEM139, TMEM150B, TMEM156, TMEM184A, TMEM204, TMEM45B, TMEM59L, TMEM63C, TMEM74B, TMEM88, TMPRSS11E, TMPRSS13, TMPRSS4, TMSB15A, TMT1B, TNF, TNFAIP3, TNFRSF10D, TNFRSF17, TNNC1, TNS1, TNS2, TNS4, TNXB, TONSL, TOP2A, TOX2, TOX3, TPM3, TPPP, TPX2, TRIM2, TRIM46, TROAP, TRPV2, TSPAN1, TSPAN18, TSPAN6, TSPAN7, TTLL7, TUBB1, TUBB2B, TUBB3, TUBB6, TWIST2, TXNDC17, UACA, UBE2C, UBE2T, UCHL5, UNC13D, UNC5CL, UPK3A, UPK3B, USHBP1, VAMP5, VCAN, VEGFD, VEZT, VIL1, VIPR1, VLDLR, VSIR, VSTM2L, VSTM4, VTCN1, VTN, VWF, WARS1, WFDC1, WFDC2, WFDC3, WIF1, WNT11, WNT3A, WNT9A, WWC2, XDH, XKRX, YPEL4, YWHAZ, ZBED2, ZBTB16, ZBTB18, ZDHHC14, ZFP36, ZNF117, ZNF366, ZNF486, ZNF572, ZNF774, ZWINT

Column: pone.0055596.s005.xls-Sheet1-Gene_Symbol
Caption: with genome annotation (from the UCSC genome browser database for hg19) is provided in **File S5**  List of DMR genes. (XLS)  Click here for additional data file
Genes (422): ABCB4, ACBD5, ACTA1, ADAMTS20, ADCY4, ADCY8, ADGRE2, ADGRE3, ADIG, ADRB3, AGT, AJAP1, ALDH1A3, ALDOA, ALX1, ANAPC15, ANKRD46, ANKRD53, AOAH, APCDD1L, ARHGAP35, ARID4B, ARPP19, ASCL2, ATCAY, ATM, ATP5PF, ATP6V1A, ATRNL1, AURKAIP1, BICRA, BLCAP, BMX, BNIPL, BPI, BRIX1, BSND, BTBD3, BTBD7, BZW1, C10orf53, C16orf95, C1QTNF6, C1orf50, C1orf94, C22orf15, C8orf76, C8orf82, CA11, CACNA1E, CAPNS1, CASS4, CATSPERG, CBLB, CBLN4, CCDC152, CCDC8, CCDC83, CCL8, CCNJL, CCR8, CD164, CD300A, CD40LG, CDH16, CDH2, CDH9, CDO1, CETP, CHAT, CILP, CIZ1, CLCA1, CLCN2, CLDN16, CLXN, CMIP, CNKSR2, CNTN5, CNTNAP5, COL27A1, COL28A1, CPT2, CREM, CROT, CRPPA, CXCR3, CYB5R1, CYFIP1, CYP1B1, DCAF12L2, DDB1, DENND1B, DENND3, DGKE, DGKZ, DHRS13, DHRS7, DLEU7, DLX6, DMRTA2, DOCK6, DOCK8, DPM1, DRC1, DRC8, DTNA, DUXA, EEF1G, EFNA4, EIF4ENIF1, EIF5A2, EMP3, ENY2, EPC2, EPPK1, ETV3, EVX1, EYA1, F2RL2, FABP5, FAM234B, FAT1, FBN3, FBXL12, FBXL19, FBXL7, FBXO30, FBXO44, FCAMR, FLRT2, FLT3LG, FOLH1, FOXB1, FOXC2, FOXG1, FZD5, GAD2, GAR1, GARIN4, GAS6, GBX2, GCGR, GDNF, GH2, GHSR, GLRB, GNG7, GP5, GPR20, GPR27, GPR82, GRIK2, GRIN3A, GRK1, GRXCR1, GSPT2, HAND1, HAND2, HAPSTR1, HERC2, HERC5, HEXD, HFM1, HIGD1A, HIVEP1, HMX1, HMX3, HOPX, HOXA7, HOXB4, HOXB6, HOXD8, HSPA2, IFT70A, IKZF4, IL20, IL23R, IL4I1, INF2, INSM1, INSYN2B, IRX2, IRX4, ITGA6, ITPK1, ITPR3, ITPRIPL1, JRK, KANSL2, KASH5, KCNA6, KCNH8, KCNJ8, KCNS2, KCTD11, KIF12, KLHL26, KLHL35, KRABD4, KRTAP10-6, LEMD2, LGALS12, LHFPL1, LHX9, LMO7, LMTK1, LMX1A, LNX1, LOX, LRRC46, LUZP2, LYSMD1, MACROH2A1, MAML1, MARCHF11, MATK, MCC, MEN1, MEOX2, MEP1A, METTL14, MNT, MOCS2, MON1B, MORC4, MPPED2, MRPL28, MRPL45, MSC, MSLN, MT1X, MTNR1B, MTSS1, MUC5B, MYF6, MYH13, MYOD1, NBPF10, NDUFS6, NEDD8, NEDD8-MDP1, NEIL1, NEK6, NELL2, NETO1, NKX2-4, NKX2-5, NMRK2, NPAS2, NPHS2, NPY, NPY2R, NR3C1, NSUN6, NTM, NTSR1, NUBP1, NUCB1, ODF2, OGG1, OLIG1, OLIG2, OR2J2, OR2W1, OR7A5, OSR2, OTX2, P2RY11, PAX3, PAX8, PAX9, PCDH8, PCDHB3, PCMTD2, PCNX1, PERP, PFN3, PHOX2B, PIEZO2, PIK3R2, PIM1, PINK1, PITX1, PLEKHM1, PLPPR5, PMM2, PNLIPRP1, PNMA2, PNPLA6, POMT1, POPDC1, POU3F3, POU4F3, PRIMA1, PRKAR1B, PRR7, PRRT4, PSMA5, PTP4A3, PTPRH, PUF60, RAB1A, RABL2B, RALYL, RBFA, RBM33, RBP4, REPS1, RGS4, RIPPLY2, RNF213, RNF224, ROCK2, RPA4, RPL26L1, RPL34, RTEL1, RTP2, RUNX1T1, RXFP3, SACK1H, SAXO5, SCAF11, SCN7A, SEMA6B, SESN3, SH2B1, SHC3, SHISAL2B, SIM1, SLA, SLC10A5, SLC22A8, SLC24A3, SLC27A3, SLC35A3, SLC44A3, SLC6A5, SLITRK4, SMARCAD1, SMIM24, SMIM43, SMIM45, SNAP91, SP2, SPAG6, SPATC1L, SPIC, SPRR1A, SQLE, ST3GAL1, STX16, SYCE1L, SYN1, SYNGR1, TAAR8, TACR1, TAL1, TARBP2, TBC1D30, TBKBP1, TBX20, TBX5, TCF24, TDRD5, TENT4A, TIMM8A, TJP2, TKFC, TLCD3B, TLX3, TMEM109, TMEM204, TMEM71, TNFSF14, TOX3, TPO, TRAF1, TRAF3IP2, TRAPPC10, TRAPPC9, TREX2, TRIM17, TRMT61A, TSEN2, TSNARE1, TSSK6, TUT4, TYW2, U2AF2, UACA, UBE2I, UCKL1, UNC79, VAMP5, VPS28, VSTM2B, WASL, WDR35, WT1, WWC2, XCL1, YPEL3, ZBED2, ZBTB25, ZBTB39, ZDHHC11, ZHX2, ZIC1, ZIC3, ZIC4, ZKSCAN7, ZNF148, ZNF195, ZNF205, ZNF445, ZNF510, ZNF597, ZNF829, ZNF850, ZNFX1

Column: pone.0055596.s005.xls-Sheet2-AURKAIP1
Caption: with genome annotation (from the UCSC genome browser database for hg19) is provided in **File S5**  List of DMR genes. (XLS)  Click here for additional data file
Genes (226): ADCY4, ADCY8, ADGRE2, ADRB3, ALDOA, ANAPC15, ANKRD53, AOAH, APCDD1L, ARHGAP35, ARID4B, ARPP19, ASCL2, AURKAIP1, BLCAP, BMX, BPI, BSND, BTBD3, BZW1, C10orf53, C16orf95, C1orf94, C22orf15, CA11, CACNA1E, CAPNS1, CASS4, CATSPERG, CBLB, CBLN4, CCDC152, CCDC8, CCDC83, CCNJL, CCR8, CD164, CD300A, CD40LG, CDH2, CDO1, CETP, CHAT, CILP, CIZ1, CLDN16, CLXN, CMIP, CNKSR2, CNTNAP5, COL28A1, CREM, CROT, CXCR3, CYFIP1, CYP1B1, DGKE, DGKZ, DLEU7, DMRTA2, DRC1, DRC8, DTNA, EEF1G, EIF4ENIF1, EIF5A2, EMP3, ENY2, EVX1, EYA1, F2RL2, FBXL12, FBXL19, FBXO30, FBXO44, FOLH1, FZD5, GAD2, GAR1, GARIN4, GAS6, GCGR, GDNF, GH2, GP5, GPR20, GPR82, GRIK2, GRIN3A, GRK1, GSPT2, HAND1, HIGD1A, HIVEP1, HOPX, HOXA7, IKZF4, IL23R, IL4I1, INF2, ITPRIPL1, JRK, KANSL2, KCNA6, KCNH8, KCNJ8, KCNS2, KCTD11, KIF12, LEMD2, LGALS12, LMO7, LMTK1, LMX1A, LNX1, LOX, LRRC46, LUZP2, LYSMD1, MACROH2A1, MATK, MCC, MEN1, MOCS2, MORC4, MPPED2, MRPL45, MSC, MSLN, MTNR1B, MUC5B, MYH13, NEIL1, NEK6, NELL2, NETO1, NMRK2, NPY, NR3C1, NTM, NTSR1, ODF2, OGG1, OLIG2, OR2W1, OR7A5, OSR2, OTX2, PAX3, PAX8, PAX9, PFN3, PIM1, PNPLA6, POMT1, POPDC1, PRIMA1, PRKAR1B, PRR7, PRRT4, PSMA5, PTPRH, PUF60, RAB1A, RBFA, RNF213, RNF224, RPA4, RPL26L1, RPL34, RTEL1, RTP2, RUNX1T1, RXFP3, SACK1H, SEMA6B, SH2B1, SHISAL2B, SLC22A8, SLC24A3, SLC44A3, SLITRK4, SMARCAD1, SMIM43, SNAP91, SP2, SPAG6, SPATC1L, SPRR1A, SQLE, STX16, SYCE1L, SYNGR1, TACR1, TARBP2, TBC1D30, TBKBP1, TBX20, TBX5, TCF24, TDRD5, TIMM8A, TJP2, TKFC, TLCD3B, TMEM204, TNFSF14, TRAF1, TRAF3IP2, TREX2, TRIM17, TRMT61A, TSEN2, U2AF2, UACA, UBE2I, UCKL1, VAMP5, VPS28, ZBTB39, ZDHHC11, ZIC1, ZNF510, ZNF597, ZNF829, ZNFX1

Column: pone.0055596.s005.xls-Sheet3-Unnamed_5
Caption: with genome annotation (from the UCSC genome browser database for hg19) is provided in **File S5**  List of DMR genes. (XLS)  Click here for additional data file
Genes (60): ADGRE3, ANKRD46, ATCAY, BICRA, C1QTNF6, C8orf76, COL27A1, CRPPA, DCAF12L2, DENND3, DOCK6, DOCK8, EPPK1, FBN3, FLT3LG, FOXG1, GHSR, GNG7, GPR20, HERC2, HEXD, HFM1, HSPA2, IRX2, IRX4, ITPK1, JRK, KASH5, KCNS2, MON1B, MTSS1, MYF6, NDUFS6, NPAS2, NSUN6, NUCB1, OTX2, P2RY11, PCDH8, PCMTD2, PHOX2B, PIEZO2, PITX1, POU4F3, PTP4A3, RBM33, REPS1, SAXO5, SHC3, SMIM24, SMIM45, TENT4A, TPO, TRAPPC10, TRAPPC9, TSNARE1, WASL, ZHX2, ZIC4, ZNF205

Column: pone.0055596.s005.xls-Sheet4-Unnamed_5
Caption: with genome annotation (from the UCSC genome browser database for hg19) is provided in **File S5**  List of DMR genes. (XLS)  Click here for additional data file
Genes (20): ACTA1, ALDH1A3, HAPSTR1, LHX9, MON1B, MYF6, NETO1, NKX2-5, NUBP1, PHOX2B, PINK1, PITX1, RABL2B, SESN3, SLA, TSSK6, TUT4, WDR35, ZIC4, ZNF148
